Source: Rummagene, which extracts columns of genes from supplementary tables. Genes are given as human symbols even where the study used another organism, and not in the table's order.

Genes (8): ICAM1, PDHA1, DLD, IL1RN, RAPGEF3, CD44, DLAT, TIPE2
Column: mmc1.docx-3-Gene_name
Caption: Multimedia component 1

Paper: PMC10345197
